Paper: PMC6096367
Source: Rummagene, which extracts columns of genes from supplementary tables. Genes are given as human symbols even where the study used another organism, and not in the table's order.

Column: jcav09p2953.nxml--Molecules
Caption: cDNA microarray assay was performed to analyze the whole transcriptome in COL1A2-overexpressing and control SW**4**  Comparison of qPCR and western blot result of downstream target molecules of COL1A2CXCL1EGFRBIRC3CDK6IGF1RSNAI2IRS1ETS1TNFAIP3CCND1
Genes (10): SNAI2 IRS1 CCND1 CXCL1 EGFR CDK6 TNFAIP3 BIRC3 IGF1R ETS1
